Paper: PMC10837424
Gene lists read by software from the paper's tables and supplementary files (Rummagene). Names were converted to human gene symbols, whatever the organism studied; row order is not kept.

Column: 41598_2024_53399_MOESM2_ESM.xlsx-Table_S1-gene
Genes (132): ABI3BP ADAM12 AREG BASP1 BGN BMP1 CALD1 CALU CAP2 CAPG CCN1 CD44 CDH11 CDH2 COL11A1 COL16A1 COL1A1 COL1A2 COL3A1 COL4A1 COL4A2 COL5A1 COL5A2 COL5A3 COL6A2 COL8A2 COLGALT1 COMP COPA CRLF1 CTHRC1 CXCL12 DPYSL3 DST ECM2 EFEMP2 ELN EMP3 ENO2 FAP FAS FBLN5 FLNA FMOD FN1 FSTL1 FSTL3 FUCA1 GADD45A GAS1 GEM GJA1 GLIPR1 GPC1 GPX7 GREM1 IGFBP2 IGFBP3 IGFBP4 IL15 IL32 IL6 ITGA2 ITGA5 ITGAV ITGB1 ITGB3 JUN LAMA2 LAMC1 LGALS1 LOX LOXL1 LOXL2 MAGEE1 MATN2 MATN3 MCM7 MEST MGP MMP14 MMP2 MSX1 MXRA5 MYL9 NNMT NTM OXTR P3H1 PCOLCE PDGFRB PDLIM4 PFN2 PLAUR PLOD1 PLOD2 PLOD3 PMP22 POSTN PPIB PTHLH PTX3 PVR SAT1 SDC1 SDC4 SERPINE1 SERPINE2 SERPINH1 SFRP4 SGCD SGCG SNAI2 SPARC SPOCK1 SPP1 TGFBI THBS1 TIMP1 TIMP3 TNC TNFAIP3 TNFRSF11B TNFRSF12A TPM4 VCAM1 VCAN VEGFA VEGFC VIM WIPF1 WNT5A

Column: 41598_2024_53399_MOESM2_ESM.xlsx-Table_S2-ID
Genes (1271): ABCA13 ABCB11 ABCC3 ABI3 ACCS ACE ACP3 ACP5 ACTG2 ACTN1 ADA2 ADAM12 ADAM19 ADAM33 ADAMDEC1 ADAMTS1 ADAMTS14 ADAMTS18 ADAMTS3 ADAMTS7 ADAMTSL4 ADGRD2 ADGRE1 ADGRE2 ADGRE5 ADGRG5 ADIG ADM ADM2 ADPRH AEBP1 AFAP1L1 AFP AGBL2 ALDH1A3 ALDH3A1 ALOX5 ALOX5AP ALPK1 ALPK2 ALPK3 AMIGO2 ANG ANGPT1 ANGPT2 ANKK1 ANKRD22 ANKRD35 ANKRD53 ANKUB1 ANO9 ANTXR2 ANXA1 ANXA2 ANXA2R ANXA5 AOX1 APCDD1L APOBEC3B APOBEC3C APOBEC3F APOBEC3G APOBR APOC2 APOL1 APOL4 AQP1 AQP5 ARAP3 ARC AREG ARHGAP11A ARHGAP11B ARHGAP15 ARHGAP18 ARL4C ARL9 ARSD ARSF ARSJ ASB5 ASCL2 ASF1B ASPM ASPN ATAD3C ATF3 ATP2A3 AURKA AURKB B3GNT5 B3GNT7 BACE2 BANK1 BATF BATF3 BCAT1 BCL2A1 BCL2L12 BCL3 BDKRB2 BEST4 BGN BIRC5 BMAL2 BMP5 BRCA2 BRIP1 BST1 BST2 BTBD19 BTN2A2 BUB1 BUB1B C10orf105 C11orf21 C16orf54 C19orf84 C1QA C1QB C1QC C1R C1RL C1S C1orf54 C1orf87 C2 C2orf66 C3 C3orf52 C5AR1 C5orf63 C6 C6orf118 C6orf141 C7orf57 CA3 CABP4 CACNG5 CALHM6 CALML6 CAPG CAPN5 CAPS CARD16 CASP1 CASP4 CASP5 CASP6 CASP8 CATIP CATSPER1 CAV1 CAV2 CAVIN1 CAVIN3 CBR1 CCDC122 CCDC152 CCDC18 CCDC187 CCDC190 CCDC33 CCDC8 CCDC89 CCER2 CCL2 CCL20 CCL5 CCN1 CCN4 CCNA2 CCNB1 CCNB2 CCR2 CCR4 CCR5 CCR7 CD101 CD109 CD151 CD163 CD180 CD19 CD2 CD226 CD247 CD248 CD28 CD300C CD300LB CD300LF CD3D CD3E CD3G CD44 CD48 CD5 CD52 CD58 CD5L CD6 CD69 CD7 CD70 CD74 CD79B CD80 CD8A CD8B CD93 CD96 CDC20 CDC25C CDC42BPG CDC45 CDC6 CDCA2 CDCA7L CDCA8 CDCP1 CDK1 CDK2 CDKN2C CDKN3 CEBPD CELSR1 CENPA CENPE CENPF CENPK CENPU CEP112 CEP55 CFAP100 CFAP107 CFAP144 CFAP161 CFAP45 CFAP57 CFAP61 CFAP73 CFAP77 CFAP90 CFAP95 CFH CFI CGAS CHAF1B CHEK1 CHEK2 CHI3L1 CHI3L2 CHODL CHRNA1 CHRNA6 CHRNA9 CHST6 CIBAR2 CIITA CIMAP1B CIMAP3 CIMIP2C CIMIP5 CISH CKAP2L CLCF1 CLCNKA CLEC10A CLEC12A CLEC17A CLEC18A CLEC18B CLEC2B CLEC5A CLEC7A CLIC1 CLIC6 CLSPN CMKLR2 CMYA5 CNGA3 CNMD COL12A1 COL14A1 COL15A1 COL1A1 COL1A2 COL22A1 COL27A1 COL3A1 COL4A1 COL4A2 COL5A1 COL5A2 COL6A2 COL6A3 COL8A1 COL8A2 COL9A3 COLEC11 COLEC12 COMP CP CPA4 CPA6 CPQ CPVL CRB2 CREB3L1 CRISPLD1 CRTAM CRYBG1 CST7 CSTA CTF1 CTHRC1 CTLA4 CTSC CTSS CTSW CTSZ CXCL10 CXCL11 CXCL14 CXCL9 CXCR3 CXCR6 CYBA CYP27A1 CYP27B1 CYTIP CYTL1 DAPP1 DCDC2 DDIAS DDIT4L DDX60L DENND2D DEPDC1 DEPDC1B DEPP1 DES DHH DIRAS3 DKKL1 DLGAP5 DLK1 DMBX1 DMRTA2 DNAAF3 DNAAF6 DNAH11 DNAH9 DNAI3 DNAI4 DNAJB13 DNAJC22 DOK2 DOK3 DPEP1 DPP4 DPPA4 DPYD DRAXIN DRC1 DRC12 DRC7 DSG2 DTL DUSP10 DUSP5 DUSP6 DYNLT4 DYNLT5 E2F2 E2F7 E2F8 EBF2 ECHDC2 ECM2 ECSCR EFCAB12 EFEMP2 EGR1 EHD2 EID3 ELF4 EMILIN1 EMILIN2 EMILIN3 EMP1 EMP3 EN1 EN2 ENG ENPEP ENPP1 EOMES EPCIP EPHA2 EPHX3 EPSTI1 ERCC6L ERP27 ESCO2 ESM1 ESPL1 ESPNL ETV4 ETV7 EVA1C EVC EVC2 EVX2 EXO1 EXOC3L2 EYA4 F11R F2RL1 F2RL2 F2RL3 F3 FAAP24 FABP5 FABP7 FAM110C FAM111A FAM111B FAM114A1 FAM177B FAM181A FAM20A FAM20C FAM3B FAM81B FAP FBLIM1 FBLN5 FBLN7 FBN3 FBP1 FBXO17 FBXO39 FCER1G FCGBP FCGR2A FCGR2B FCGR3A FCHSD1 FCRL6 FERMT3 FES FEZF1 FGFBP2 FGFRL1 FGL2 FHAD1 FHL3 FILIP1L FKBP10 FKBP5 FKBP9 FLNA FLNC FMOD FN1 FNDC1 FNDC11 FNDC3B FNDC7 FOLR1 FOS FOSL1 FOXD1 FOXD2 FOXD3 FOXJ1 FOXM1 FPR1 FPR2 FPR3 FREM2 FRRS1 FSTL1 FUCA2 FXYD5 FZD2 FZD6 G0S2 GADD45A GALNT3 GALNT5 GAPT GAS2L3 GATA3 GATA4 GBP1 GBP2 GBP3 GBP5 GBP6 GCH1 GCK GCOM1 GDF15 GDF5 GFI1 GGACT GINS2 GJA3 GJC1 GJD3 GNG12 GNG5 GNLY GPNMB GPR139 GPR141 GPR156 GPR157 GPR171 GPR174 GPR3 GPR39 GPR55 GPR65 GPR82 GPR84 GPRC5A GPX8 GRB14 GRIK1 GSAP GSDMA GSDMD GSX2 GTSE1 GZMA GZMB GZMH GZMK H2AC11 H2AC20 H2BC11 H2BC9 H3C10 H3C6 HABP2 HAMP HAND2 HAPLN3 HASPIN HAUS7 HCLS1 HCST HDC HDHD3 HERC5 HFE HGD HGF HJURP HK3 HMGA2 HMMR HMX3 HOATZ HORMAD2 HOXA1 HOXA10 HOXA11 HOXA13 HOXA2 HOXA3 HOXA5 HOXA7 HOXA9 HOXB13 HOXB2 HOXB3 HOXB4 HOXB5 HOXB6 HOXB7 HOXC10 HOXC4 HOXC6 HOXC8 HOXD10 HOXD13 HOXD3 HOXD4 HOXD8 HOXD9 HP HPD HS3ST3B1 HSD3B7 HSH2D HSPA6 HSPB1 HSPB6 HSPB7 HSPG2 HTRA3 HTRA4 IBSP ICAM1 ICOSLG IDO1 IER5L IFI30 IFI44 IFI6 IFITM3 IFNLR1 IFT56 IGF2BP2 IGF2BP3 IGFBP2 IGFBP3 IGFBP4 IGFLR1 IKBIP IKZF3 IL13RA2 IL15 IL18 IL18RAP IL1R1 IL1RAP IL1RN IL2RA IL2RB IL2RG IL32 IL4I1 IL6 IL7 IL7R INAFM1 INMT IQGAP1 IQGAP2 IQGAP3 IRF1 IRF7 IRX5 ISG15 ISG20 ISL2 ITGA3 ITGA4 ITGA5 ITGA7 ITGAL ITGB2 ITGB3 ITGB4 ITGBL1 ITK ITPRID1 ITPRIPL1 JAG1 JAK3 JHY JUNB KCNE4 KCNE5 KCNJ15 KCNK5 KCNN4 KDELR3 KHNYN KIAA0040 KIF14 KIF18A KIF20A KIF23 KIF2C KIF4A KIFC1 KLF17 KLHDC7A KLHDC7B KLHDC8A KLHL4 KLRB1 KMO KNL1 KRT18 KRT7 KRT75 KRT8 KRT80 KYNU LAIR1 LAMA2 LAMB1 LAMB4 LAMC1 LAMC3 LAMP3 LARGE2 LATS2 LCK LCTL LDAF1 LDLRAD2 LEFTY2 LGALS1 LGALS3 LGALS3BP LGR6 LHX9 LIF LILRA5 LILRB1 LILRB3 LMNTD2 LMO2 LOX LOXL1 LOXL2 LOXL4 LPAR6 LPIN3 LRAT LRGUK LRRC15 LRRC25 LRRC36 LRRC61 LRRC9 LRRIQ1 LRRN4CL LSP1 LTBR LTF LUM LXN LY9 LY96 LYZ MACC1 MAFA MAN1C1 MAOB MAP1LC3C MAP3K19 MAP3K20 MAP3K7CL MARVELD1 MBNL3 MBOAT1 MCAM MCM10 MCOLN2 MCOLN3 MCUB MEDAG MELK MEOX2 MET MFAP2 MFAP4 MGP MICALL2 MICB MKI67 MMEL1 MMP11 MMP14 MMP19 MMP2 MMP25 MMP7 MMP9 MMRN1 MOCOS MORN3 MOXD1 MPP4 MPZL2 MRC2 MS4A4E MS4A6A MSLN MSN MSR1 MT1A MT1M MTFR2 MTMR11 MUC1 MUC3A MX1 MX2 MXRA5 MYBL2 MYBPH MYCBPAP MYD88 MYL12A MYO1F MYO1G MYOF MYOM3 MYZAP NAMPT NCAPG NCAPH NCF1 NDC80 NEIL3 NEK2 NFAM1 NFE2L3 NGFR NIBAN1 NKG7 NKX2-5 NKX3-2 NKX6-1 NLRC5 NME8 NMI NMNAT3 NMUR1 NNMT NOX4 NPNT NR2E1 NSUN7 NUAK2 NUF2 NUP62CL OAS1 OAS2 OAS3 OASL OCIAD2 OIP5 OLFML2A OLFML2B OLFML3 OLR1 ONECUT1 OPLAH OR2I1 OR51E1 ORC1 OSMR OSR2 OTOS OTP OTX1 P2RY10 P2RY2 P2RY6 P2RY8 P3H2 P4HA3 PABPC1L PABPC4L PADI1 PARP12 PARP15 PARP9 PARVG PAX3 PBK PCDHB1 PCDHB7 PCED1B PCLAF PCOLCE PDCD1 PDCD1LG2 PDE6A PDE6G PDGFA PDGFD PDIA5 PDLIM1 PDLIM4 PDLIM7 PDPN PDZK1IP1 PEAK3 PHETA2 PHLDA2 PI15 PIK3R6 PIMREG PINLYP PIPOX PIRT PITX1 PITX2 PIWIL4 PKIB PKMYT1 PLA2G2A PLA2G5 PLAC8 PLAT PLAU PLAUR PLBD1 PLEK2 PLEKHA4 PLEKHG4B PLEKHG6 PLEKHS1 PLK3 PLP2 PLSCR1 PMEL POC1A PODNL1 POGLUT3 POLQ POSTN PPIC PPP1R36 PRAM1 PRF1 PRICKLE3 PRND PROC PRPS2 PRR15 PRR29 PRR33 PRRX2 PRSS23 PRSS33 PSMB9 PSORS1C1 PSRC1 PTCRA PTGER2 PTGER4 PTGFRN PTGIR PTGS1 PTPN22 PTPN7 PTTG1 PTX3 PXDNL PYGL PYHIN1 QNG1 RAB32 RAB34 RAB36 RAB38 RAB42 RAC2 RAD51 RAD51AP1 RAD54B RAD54L RAMP3 RARRES2 RASEF RASSF10 RASSF9 RBM46 RBM47 RBP1 RCAN3 RDH10 RDH5 RDM1 REEP4 RFX8 RGN RGS1 RGS16 RGS22 RHOD RHOH RHOJ RIBC2 RIN1 RINL RMI2 RNASE2 RNF135 ROPN1L ROR1 ROR2 RRM2 RSAD2 RSPH4A RUBCNL RUNX1 RUNX3 RYR3 S100A10 S100A11 S100A13 S100A2 S100A3 S100A4 S100A6 S100A8 S100A9 S1PR3 SAA1 SAA2 SACK1D SACK1G SAMD9 SAMD9L SASH3 SCGB1D2 SCIMP SCIN SCML4 SCNN1B SDC1 SEC61G SECTM1 SEL1L3 SEMA3A SERINC2 SERPINA1 SERPINA3 SERPINA5 SERPINB1 SERPINB2 SERPINB8 SERPINE1 SERPINF1 SERPING1 SERPINH1 SFN SFRP4 SGMS2 SGO1 SH2D1A SH2D2A SH2D4A SHCBP1 SHISAL2A SHOX2 SHROOM3 SIGLEC7 SIGLEC9 SIRPB1 SIRPG SIT1 SIX2 SIX3 SIX6 SKA1 SKA3 SKAP1 SKAP2 SKIDA1 SLAMF1 SLAMF6 SLAMF7 SLAMF8 SLC11A1 SLC15A3 SLC16A3 SLC18A3 SLC1A5 SLC25A24 SLC25A45 SLC27A3 SLC2A10 SLC34A2 SLC43A3 SLC47A1 SLC47A2 SLC52A1 SLC5A9 SLC7A7 SLC9C2 SLN SMC4 SMIM3 SNAI1 SNX20 SOCS1 SOCS2 SOCS3 SOD2 SOD3 SP100 SP140L SP5 SP8 SPAG17 SPAG4 SPATA1 SPATA17 SPATA18 SPATA3 SPATA6 SPC24 SPINK8 SPINT1 SPN SPOCD1 SPON2 SPP1 SPRY1 SPRY4 SPTBN5 SQOR SRPX2 SSC5D ST14 ST8SIA4 STAC STAP1 STC1 STEAP1 STEAP3 STIL STK32B STOML3 STRA6 SULT1C2 SUSD2 SVOPL SWAP70 SYDE1 TACC3 TACSTD2 TAFA3 TAGLN2 TAS1R1 TBX1 TBX21 TC2N TCAF2 TCEA3 TCF23 TCF7 TCIM TCIRG1 TEAD2 TEAD3 TEAD4 TENT5A TENT5B TERT TES TEX26 TFAP2B TFCP2L1 TFF3 TFPI TFPI2 TGFB2 TGFBI TGIF1 TGM5 THBD THBS1 TIMP1 TK1 TLR2 TLR8 TM4SF1 TMBIM1 TMEM154 TMEM158 TMEM176A TMEM176B TMEM255B TMEM26 TMEM37 TMEM71 TMPRSS3 TMPRSS7 TMSB10 TMSB4X TMT1B TNC TNFAIP6 TNFAIP8 TNFRSF10C TNFRSF11B TNFRSF12A TNFRSF14 TNFRSF19 TNFRSF1A TNFRSF4 TNFSF13B TNFSF14 TNNI2 TOM1L1 TOP2A TPPP3 TPRG1 TPX2 TRAF5 TREM1 TREM2 TRH TRIM6 TRIP6 TROAP TRPM8 TSTD1 TTC12 TTC39A TTK TTR TUBA1C TUBB6 TWIST1 TXK TXLNB TYMP TYMS UBASH3A UBE2C UBXN10 UCN2 UCP2 ULBP1 ULBP3 UNC93B1 UPK3A UPP1 VAMP5 VASN VAV3 VDR VENTX VGLL2 VIM VNN1 VNN2 VSTM1 VWA1 VWDE WDR38 WDR62 WEE1 WFIKKN2 WIPF3 WNT16 WT1 WWTR1 XAF1 XG XKR8 ZAP70 ZBP1 ZBTB42 ZC3HAV1L ZDHHC1 ZDHHC12 ZDHHC23 ZFP36 ZNF474 ZNF648 ZNF683 ZYX

Column: 41598_2024_53399_MOESM2_ESM.xlsx-Table_S3-gene
Genes (873): ABCC3 ABCC8 ACTN1 ADAM19 ADAM29 ADAMDEC1 ADAMTS14 ADAMTS18 ADAMTS19 ADAMTS20 ADGRB3 ADGRE5 ADGRG5 ADGRV1 ADIG AEBP1 AFP AKAP6 AKR1C3 ALDH1A3 ALDH3A1 ALDOC ALOX5AP AMER3 AMIGO2 AMZ1 ANG ANGPT2 ANGPTL2 ANKK1 ANKRD53 ANXA1 ANXA2 AOX1 APOBEC3C APOBEC3F APOBEC3G APOL4 AQP1 ARAP3 ARHGAP11A ARHGAP11B ARHGAP18 ARHGAP44 ARL4C ARL9 ARPP21 ARSD ASB5 ASF1B ASIC4 ASPM ATOH8 ATP2A3 ATP2B3 ATP8A1 AURKA AURKB AZU1 B3GNT7 BACE2 BCAT1 BCL2L12 BDKRB2 BEST3 BEST4 BGN BIRC5 BMP2 BRCA2 BRINP1 BRIP1 BST1 BST2 BUB1 BUB1B C10orf105 C11orf21 C1R C1RL C1S C1orf54 C1orf87 C2orf66 CABP4 CACNG2 CACNG5 CALCRL CALML6 CALN1 CAMSAP3 CAPG CAPN5 CASP4 CASP8 CASQ1 CAV1 CAV2 CAVIN1 CBLN2 CCDC122 CCDC18 CCDC8 CCDC85A CCDC89 CCN4 CCNA2 CCNB1 CCNB2 CCSER1 CD101 CD180 CD2 CD248 CD300LF CD3D CD58 CD6 CD69 CD8B2 CD93 CDC20 CDC25C CDC42BPG CDC45 CDC6 CDCA2 CDCA8 CDH10 CDH18 CDHR1 CDHR5 CDK1 CDK2 CDK5R1 CDKN2C CDKN3 CELF3 CELF5 CELSR1 CELSR3 CENPA CENPE CENPF CENPK CENPU CEP112 CEP55 CFAP144 CFAP45 CFH CFI CFTR CHAF1B CHEK1 CHEK2 CHGA CHGB CHI3L1 CHI3L2 CHRM4 CHRNA1 CHRNA9 CHST6 CIBAR2 CIMIP5 CKAP2L CKMT1A CKMT1B CLCF1 CLEC18A CLEC18B CLEC5A CLGN CLIC1 CLSPN CMKLR2 CMYA5 CNNM1 CNTNAP2 COL1A2 COL4A1 COL4A2 COL5A1 COL5A2 COL6A2 COL8A1 COL9A3 COLEC11 CP CPA4 CPEB3 CRLF1 CRTAC1 CSDC2 CSMD1 CSMD3 CTF1 CTNNA3 CXCL10 CYP17A1 CYP27A1 CYP27B1 CYTL1 DACH2 DCAF12L2 DCX DDIAS DENND2D DEPDC1 DEPDC1B DEPP1 DGKB DGKK DHH DISP3 DLGAP1 DLGAP5 DLL3 DNAH11 DNAJC22 DNM3 DPEP1 DRAXIN DRC12 DRC5 DSCAML1 DTL DUSP26 DUSP6 E2F2 E2F7 E2F8 EBF2 ECHDC2 ECM2 EFEMP2 ELFN2 ELK3 EMILIN1 EMILIN2 EMILIN3 EMP3 EN1 ENPP1 EPCIP EPHB1 ERCC6L ESCO2 ESPL1 ESPNL ESX1 ETV4 ETV7 EVA1C EVC2 EXO1 F2RL2 F3 FAAP24 FAM110B FAM110C FAM111A FAM111B FAM114A1 FAM133A FAM13C FAM181A FAM20C FAP FBLIM1 FBLN5 FBLN7 FBXO17 FBXO39 FERMT1 FGL2 FHDC1 FIMP1 FKBP10 FKBP9 FLNA FLNC FLRT1 FN1 FNDC7 FOSL1 FOXD3 FOXM1 FOXS1 FREM2 FREM3 FRMPD1 FRRS1 FRRS1L FSTL1 FSTL5 FUCA2 FUT9 FXYD2 FXYD6 FYB2 FZD2 G6PC1 G6PC2 GABBR1 GABRA3 GABRB1 GABRG2 GALNT13 GALNT3 GALNT5 GAS2L3 GATA3 GATA4 GATA5 GBP1 GBP5 GDAP1L1 GDF10 GDF15 GDF5 GFRA1 GGACT GJC1 GLP1R GLRA1 GLUD2 GNAL GNG12 GNG5 GNLY GOLGA6L2 GPNMB GPR141 GPR156 GPR157 GPR21 GPR3 GPR45 GPR55 GPR61 GPR82 GPRC5A GPX8 GRB14 GRIA1 GRIA2 GRIA4 GRID2 GRIK2 GRIN1 GRIN3A GSAP GSC2 GSDMD GSX2 GTSE1 GZMA H2AC20 H2BC11 H2BC26 H2BC9 H3C10 H3C6 HAND2 HAPLN3 HASPIN HCAR1 HDHD3 HECW1 HERC5 HFE HJURP HMGA2 HMMR HORMAD2 HOXA1 HOXA10 HOXA13 HOXA2 HOXA3 HOXA5 HOXA7 HOXA9 HOXB7 HOXC10 HOXC4 HOXC6 HOXC8 HOXD10 HOXD13 HOXD3 HOXD4 HOXD9 HPD HPSE2 HS3ST3B1 HSF2BP HSPB1 HSPB6 HSPG2 HTR1A HTR2A HTR2C HTRA3 IFI30 IFI44 IFITM10 IFITM3 IGF2BP2 IGF2BP3 IGFBP2 IGFBP3 IGFBP4 IGFN1 IL13RA2 IL1RAPL1 IL9 INA INSM2 INSYN2B IQGAP1 IQGAP2 IQGAP3 IQSEC3 IRF1 IRX5 ISG20 ISL2 ITGA3 ITGA5 ITGA7 ITGB4 ITK ITPRIPL1 JPH4 KCNH1 KCNIP2 KCNIP3 KCNJ11 KCNK3 KCNK5 KCNN4 KCTD4 KDELR3 KHDRBS2 KIF14 KIF18A KIF20A KIF21B KIF23 KIF2C KIF4A KLHDC7A KLRC2 KLRC3 KNL1 KRT75 LAMB4 LAMC1 LAMC3 LASP1NB LATS2 LCK LCTL LDAF1 LGALS1 LGALS3 LGR6 LHFPL3 LMO2 LMX1A LOXL2 LOXL4 LPIN3 LRATD2 LRFN5 LRIT2 LRP1B LRRC9 LRRTM3 LRRTM4 LSP1 LUZP2 LXN LYVE1 MACC1 MACROH2A2 MAOB MAP1LC3C MAP3K7CL MARCHF11 MARCHF4 MARVELD1 MARVELD3 MBNL3 MC4R MCAM MCUB MDGA2 MEDAG MEGF11 MELK MFAP2 MFAP4 MGAT4C MGP MICALL2 MKI67 MKX MME MMEL1 MMP11 MMP14 MMP24 MN1 MRGPRE MSN MTFR2 MTMR11 MTMR7 MUC3A MVP MYBL2 MYBPH MYCBPAP MYH6 MYL12A MYOD1 MYZAP NALCN NALF1 NAP1L2 NAP1L3 NAT2 NCAPG NCAPH NDC80 NDST3 NDST4 NEGR1 NEIL3 NEK2 NGFR NIBAN1 NKG7 NMI NMNAT2 NMNAT3 NNMT NOG NOX4 NPNT NRG3 NRM NRSN1 NSG2 NSUN7 NTN4 NTNG2 NUAK2 NUF2 NYAP2 OCIAD2 OLFML2A OMG OPHN1 OPTC OR51E1 ORC1 OSMR OSR2 OTOGL OTOS OTP OTX1 P2RY2 P2RY6 PABPC1L PABPC4L PADI1 PAK3 PAMR1 PARP12 PAX3 PBK PCBP3 PCDH15 PCDH7 PCLAF PCOLCE PDE2A PDE6A PDGFA PDLIM4 PDLIM7 PDPN PEAK3 PGAP4 PHETA2 PHEX PHLDA2 PHYHIPL PID1 PIK3C2G PIMREG PINLYP PITX2 PKIB PKMYT1 PLAC8 PLAT PLAU PLAUR PLBD1 PLEKHA4 PLP2 PLPPR1 PLPPR3 PLSCR1 PMEL PNMA3 POC1A PODNL1 POGLUT3 POLQ PON1 POSTN PPIC PPM1L PPP4R4 PRF1 PRICKLE3 PRKG2 PRLHR PRPS2 PRR33 PRRX2 PRSS33 PRSS35 PRSS37 PSD PSORS1C1 PSRC1 PTGER3 PTGFRN PTGIR PTPN22 PTPRT PTTG1 PYGL RAB27A RAB32 RAB34 RAB3C RAB42 RAD51AP1 RAD54B RAD54L RARRES2 RASEF RASGRF1 RASL10A RBP1 RBP3 RCOR2 RD3 RDH10 RDM1 REPS2 RGR RGS16 RGS22 RGS7 RHOC RHOD RHOJ RINL RIPPLY2 RNF135 ROR1 ROR2 RPRM RRM2 RSPO3 RTN1 RTP5 RUBCNL RUNX1T1 RYR3 S100A13 S100A4 S1PR3 SAA1 SAA2 SACK1D SAMD11 SAMD9L SATB1 SCD SCN3B SCNN1B SCRT1 SDC1 SEC61G SECTM1 SEL1L3 SELL SERINC2 SERPINA1 SERPINA5 SERPINE1 SERPINF1 SERPING1 SERPINH1 SEZ6L SFN SFRP2 SGMS2 SGO1 SGSM1 SH2D1A SH2D2A SHANK2 SHCBP1 SHD SHISAL1 SHISAL2A SHOX2 SIT1 SKA1 SKA3 SKIDA1 SLC1A6 SLC22A6 SLC25A24 SLC25A43 SLC25A45 SLC25A48 SLC27A3 SLC28A3 SLC2A10 SLC34A2 SLC47A2 SLC52A1 SLC7A14 SLC8A2 SLC8A3 SLC9A2 SLC9C2 SLITRK5 SMCP SMIM45 SMOC1 SMPD3 SOCS2 SOD2 SOD3 SP5 SPAG17 SPAG4 SPATA1 SPATA17 SPATA6 SPC24 SPHKAP SPINK5 SPINK8 SPPL2C SPRY1 SPRY4 SPTBN5 SQOR SSTR1 SSTR2 SSTR5 ST8SIA2 STAC STAR STEAP3 STRA6 STXBP6 SUSD2 SVOP SVOPL SYT4 TACC3 TACR1 TAFA2 TAFA3 TAS1R1 TCF23 TCF7 TCHH TCIM TEAD2 TEAD3 TEAD4 TENT5B TEX26 TGIF1 TGM5 THSD4 TIFA TIMP1 TK1 TLCD3B TLL1 TMBIM1 TMCO4 TMEM100 TMEM154 TMEM255B TMEM71 TMSB10 TMSB4X TMT1B TNFAIP6 TNFAIP8 TNFRSF11B TNFRSF12A TNFRSF14 TNFRSF19 TNFRSF1A TNK2 TNNI2 TNR TOP2A TOX TOX3 TPRG1 TPX2 TRIM6 TRIM67 TRIP6 TROAP TRPM8 TSHR TTC39A TTK TTPA TUB TUBB6 TULP2 TWIST1 TXLNB TYMS UBE2C UCN2 ULBP3 UNC79 UPP1 USH1C VAMP5 VASN VAV3 VEPH1 VSTM1 VSTM2A VWC2 VWC2L WDR62 WEE1 XKR7 XKR8 ZAP70 ZDHHC1 ZDHHC12 ZDHHC22 ZMYND12 ZNF648 ZNF804A
